Gene lists read by software from the paper's tables and supplementary files (Rummagene). Names were converted to human gene symbols, whatever the organism studied; row order is not kept.

Genes (5): MCM5, MRPS14, PRPSAP1, PSMB2, RNF7
Column: 41598_2024_72994_MOESM1_ESM.docx-6-Gene

Paper: PMC11438862
